Paper: PMC11027224
Gene lists read by software from the paper's tables and supplementary files (Rummagene). Names were converted to human gene symbols, whatever the organism studied; row order is not kept.

Column: 13287_2024_3728_MOESM1_ESM.pdf-2-Item
Genes (9): ASCL1, GAPDH, GATA2, HOXA2, INSM1, LMX1B, MSX2, NKX2-2, ZIC1
